Gene lists read by software from the paper's tables and supplementary files (Rummagene). Names were converted to human gene symbols, whatever the organism studied; row order is not kept.

Genes (6): CARD11 FOXD3 GJC2 GMIP RUNX3 UHRF1
Column: Table_1.docx-0-Gene_symbol
Caption: Univariate and multivariable Cox proportional hazards regression model on the overall survival of patients in the testing set  Click here for additional data file

Paper: PMC7593608
